Paper: PMC11290327
Source: Rummagene, which extracts columns of genes from supplementary tables. Genes are given as human symbols even where the study used another organism, and not in the table's order.

Column: SC-015-D4SC02851A-s001.pdf-1-S16
Genes (11): RPS16 RPS17 RPS18 RPS19 RPS20 RPS21 RPS23 RPS24 RPS25 RPS26 RPS28
